Gene lists read by software from the paper's tables and supplementary files (Rummagene). Names were converted to human gene symbols, whatever the organism studied; row order is not kept.

Genes (88): ADNP PURA HMGA1 ZBTB7A STAT1 SMARCC2 YBX3 TEAD1 ZBTB25 ZNF148 CTCF TFAP2D SMARCA1 LTF JUNB NCOR2 MYEF2 CDC5L HMGB2 ZNF512B LRRFIP2 SUB1 RCOR1 PURB ZNF512 ZFX YBX1 CEBPZ UBTF ZNF768 JUN ZNF629 KHSRP NFIC GATAD1 SSRP1 HMGB1 ZNF787 GTF2IRD2B CEBPB TFAM BAZ2A WIZ PATZ1 NR0B1 TOX4 AHCTF1 SIM2 GTF2I SMAD3 ZFP91 HMGA2 NR2C2 ZNF281 TERF2 ZNF24 YY1 HIC2 SFPQ ZBTB7B ZNF609 LYAR FOXA2 DNAJC1 CREB1 CUX1 SMARCE1 PAXBP1 NFIB ZNF326 FOSL2 TFCP2 CSDE1 NKRF TBR1 ZNF207 TFAP2B HNF4A USF1 HMGB3 PREB HOXB8 ELF3 PPARD VEZF1 BCLAF1 CUX2 NME2
Column: pone.0298295.s005.xlsx-Sheet1-S3_Table_The_identified_TFs_in_groups_of_sequences_P0_P1_P2_and_P3

Genes (116): NKRF CEBPD ZNF579 NFIA SUB1 PAXBP1 MTA1 SFPQ TCF7L2 ZFX PURA HNF4A PPARD PURB ZBED6 SMARCE1 FOSL2 ZNF787 ZNF281 CEBPZ TFAP2B NME2 DNAJC1 ZNF148 NCOR2 HMGA2 NR2F2 ATF1 JUN SSRP1 HIC2 WIZ ZNF76 ELF3 ADNP SMARCC2 NFIC MTA2 ZBTB10 ZBTB7B HMGB3 TOX4 NRF1 ZBTB25 CDC5L PIAS1 SP1 KLF5 ZBED1 NFIB MECP2 MAFK GTF2I ZKSCAN1 TFCP2 SP3 HMGB1 VEZF1 CREB1 MGA ZNF384 TBX3 BAZ2A NR2C2 RUNX1 ZNF326 SMARCA1 UBP1 MYEF2 ZNF609 CSDE1 MAFF ZNF512B L3MBTL3 NFRKB YBX3 CUX2 ZNF362 ZNF207 SMAD3 BHLHE40 YBX1 TFAP2D HMGXB4 CTCF THYN1 TEAD1 CEBPB TERF2 USF1 ESRRA FOXA2 RCOR1 ELK3 BCLAF1 NR0B1 TFAM PATZ1 ZNF24 BMAL1 ZNF512 LYAR HMGA1 CEBPG AHCTF1 HMGB2 STAT1 ZFP91 UBTF KHSRP MAZ JUNB ZNF768 MAFG TCF25 ZNF250
Column: pone.0298295.s005.xlsx-Sheet1-Unnamed_1

Genes (91): ZNF579 BHLHE40 AHCTF1 NFIA CUX2 JUNB UBTF NFIC SIM2 HMGXB4 SMARCC2 ZNF250 HMGB1 CTCF SUB1 MECP2 LTF MYEF2 ZNF350 NR0B1 UBP1 CEBPB TFCP2 ZBTB43 PURB NCOR2 GTF2I HNF4A NKRF TFAP2D CDC5L NRF1 FOXJ3 SMARCE1 SMAD3 HMGB2 ZFP91 GATA6 FOXA1 HOXB8 NR3C1 ZNF281 KHSRP ZNF326 JUN YBX3 BCLAF1 ZNF207 TFAM ZFX TERF2 PAXBP1 SMARCA1 FOSL2 RCOR1 HMGA2 ZNF148 NFIB ZNF384 HMGA1 TADA2B NME2 CUX1 HMGB3 THYN1 MAZ ZNF292 CSDE1 ARID1A VEZF1 DNAJC1 SFPQ PURA LYAR TOX4 ZNF787 HIC2 SSRP1 TEAD1 BAZ2A ZKSCAN1 STAT1 SP3 ZNF512B CEBPZ KLF5 ZBTB25 ZNF24 MAFF PPARD ZNF609
Column: pone.0298295.s005.xlsx-Sheet1-Unnamed_2

Genes (110): CUX1 ZNF326 ZNF787 ZNF609 ZBTB10 TEAD1 SP1 ZNF362 HMGA2 ZBED1 RERE HIC2 RCOR1 MECP2 VEZF1 HMGB3 CEBPZ ZNF350 BCLAF1 ELF1 CREB1 SMARCE1 HMG20B ARID1A ZNF384 LRRFIP2 ZNF281 JUN TFAM RUNX1 PREB UBTF CTCF FOXJ3 MAFK ARID1B MTA2 ZGPAT SMAD3 GTF2I GATA6 ELF3 MAZ HMGB2 NFRKB NKRF ZNF148 HMGB1 ZNF207 ZNF691 DNAJC1 ZNF592 SSRP1 UBP1 NR2C2 GATAD2A HNF4A KLF5 PURB ZNF24 MAFF TOX4 USF2 FOXA1 LYAR GATAD1 YBX3 NFIC TCF7 RREB1 YBX1 CSDE1 ZNF512 THYN1 PURA JUNB SMARCA1 SUB1 HMBOX1 NME2 MYEF2 ZNF8 ZFX PAXBP1 BHLHE40 CDC5L SIM2 FOSL2 SFPQ MTA1 SMARCC2 BAZ2A KHSRP ESRRA ZNF512B PPARD TADA2B HMGA1 NFIA AHCTF1 TFCP2 NCOR2 TERF2 TFAP2B CEBPB HBP1 NR0B1 ZNF579 CUX2 MAFG
Column: pone.0298295.s005.xlsx-Sheet1-Unnamed_3

Genes (93): UBP1 CDC5L WIZ NME2 GLI2 JUNB RREB1 TERF2 ELF1 FOSB HMGXB4 DNAJC1 TFCP2 CTCF CSDE1 THYN1 HIC2 TEAD1 ZKSCAN1 AHCTF1 ZNF691 VEZF1 YBX1 KHSRP SMARCA1 CEBPB NR0B1 HMGB2 BCLAF1 ZNF787 RCOR1 FOSL2 MTA1 ZNF512B GTF2I HNF4A LYAR ZNF326 NKRF NFIC TEAD4 MAFG FOXJ3 PURB SFPQ ZNF362 NFIB YBX3 BAZ2A MECP2 HMGB3 ELF2 HMGA1 NRF1 ZNF609 USF2 HMGB1 TFAM MYEF2 ADNP TFAP2D HMGA2 SUB1 UBTF CUX1 L3MBTL3 PURA PAXBP1 NCOR2 ZNF148 MAZ PATZ1 BHLHE40 STAT1 SSRP1 HBP1 GATA6 ZFX SMARCC2 ZBTB7B ZNF768 SMAD3 CEBPZ ZBED6 ZNF384 ZNF281 TADA2B KLF5 ZNF24 NFIA SP3 JUN HMG20B
Column: pone.0298295.s005.xlsx-Sheet1-Unnamed_4

Genes (5): MTA1 ZNF362 MAFG ZBED6 L3MBTL3
Column: pone.0298295.s006.xlsx-Sheet1-S4_Table_The_identified_TFs_in_F1_F2_F3_F4_and_F5_fragments

Genes (13): SP3 MECP2 BHLHE40 THYN1 KLF5 HMGXB4 NFIA NRF1 ZNF384 UBP1 ZKSCAN1 MAZ F2
Column: pone.0298295.s006.xlsx-Sheet1-Unnamed_1

Genes (11): THYN1 GATA6 MAZ TADA2B ZNF384 FOXJ3 BHLHE40 NFIA UBP1 KLF5 MECP2
Column: pone.0298295.s006.xlsx-Sheet1-Unnamed_3

Genes (10): HBP1 ZNF362 MTA1 F5 RREB1 HMG20B MAFG ZNF691 ELF1 USF2
Column: pone.0298295.s006.xlsx-Sheet1-Unnamed_4

Paper: PMC10866488 (part 3 of 3)
